Paper: PMC8765610 (part 2 of 2)
Source: Rummagene, which extracts columns of genes from supplementary tables. Genes are given as human symbols even where the study used another organism, and not in the table's order.

Column: pone.0262739.s001.xlsx-ATLL-Unnamed_2
Genes (186): TGFBRAP1 DCTN5 MTRF1L EIF4B FUCA1 TIMM23 TBPL1 TAF9B PSMD6 SLC30A9 VPS39 INTS5 SEPSECS UBE2D2 TAF5 TRPC4AP TIAL1 POLR3F MMADHC NDUFS2 SCOC MCM9 ATP6V1E1 GTF3C3 PSMB1 RNF220 UBE2V2 SNRPB2 GTF3C2 PQBP1 PI4KB FBXW11 UBE2K STAG2 TNPO3 POLR2K SHOC2 RPLP0 RNF185 DCUN1D5 ZNF143 DDX1 RNF4 TRIM32 KLHL20 TANK FBXO30 NSA2 MRPS18A ITGAV SDHD SLC30A5 MAPK9 TMED2 TRAM1 FADD VMA22 RNF115 RPS15A SNAP23 HAT1 SEL1L RBMX2 MRFAP1L1 SNRPG RAB2A ZFYVE16 COMMD2 PJA2 POLR2D MRPL22 ITCH CRCP ZSCAN16 PAPOLG TGIF2 NUDT21 PIK3R4 RAB2B PRKAB1 UBE2W MAP3K14 CUL5 MRPL39 KPNA1 RPRD2 ELOC RPS5 CAND1 TAF10 MRPL50 INTS6 SSR2 RORA POLR2B PTPN11 HSPA4 MEX3C DCAF15 POLR1D SPOPL MRPL36 PSMC2 NAE1 TOMM40 ZNF416 TRIP12 GOLGB1 PTGES3 RAP1A ALKBH4 PHF20L1 WSB1 ZC3H8 SMC3 VPS33B PAIP1 PSMD14 TAF2 KBTBD7 MED28 TNFAIP1 VPS54 COPS8 UBE2G1 YEATS4 VAMP7 RTF1 SMAD4 UBA52 MCM6 SH3RF1 GNPDA2 RNF25 PSMD7 RPL10A CNOT7 TAX1BP1 RNF34 TSG101 PSMA3 MFAP3 PSMB7 YY1 DENND11 PSMD10 ATP6V1H ZNHIT3 VPS25 SDHB ZNF174 FAS ASB8 CDKN1B CRBN ZNF622 SARNP MALT1 RAN UBR1 PAFAH1B1 MAGT1 USP47 RAB7A UQCRFS1 RWDD1 MED7 UBE3A UBLCP1 PDPK1 UBR5 BUB3 RPL3 PAIP2 RPP38 ZNF24 ITPKB KLHL5 KLHL9 CTCF RSL1D1 RAP2C TNFRSF1B CDC50A UAP1 MRPS23

Column: pone.0262739.s001.xlsx-ATLL-Unnamed_4
Genes (611): PSMD9 NUP205 HIPK3 STX11 UTP15 NUP214 RBPJ RNF19B RPL35 WDR26 CFAP410 TRIM28 HAUS2 UBE2D3 ADIPOR1 NUP188 IFIT2 CCDC12 PPIG RIF1 CTNNB1 B9D2 IDI1 RHEB PSMD11 HMGCS1 RPL36AL FYTTD1 AKAP8L MPHOSPH10 CYLD RNF38 SH3GLB1 PABPC1 IMP4 MTMR14 SNRNP200 NDUFS3 STRAP NUP35 FAF2 POLB RAB1A RPL35A RBM22 RBM23 CHCHD2 XPO4 PSMC1 CNBP WTAP RIOK1 ELL2 CCT8 NEDD1 NR3C1 PPP2R5C CXCR5 NCAPH2 AKAP8 BRIX1 HECTD1 DYNC1LI2 KRAS DHCR7 RBM28 RUNX3 ARF1 SOAT1 SUPT5H RAB11FIP2 MATR3 HEATR6 EFNB1 PCF11 ASAP1 EIF3F P2RY10 CNOT2 ABT1 MED4 DNAJC3 DDX6 FAM91A1 UBE2J1 CRY2 ILF3 SHC1 ESCO1 SQSTM1 PPP2R5A ELL BNIP2 MRPS7 CITED2 ETF1 EIF3A RPL18 GOSR1 RAB33B SEC16A NOP53 CWC22 POLE3 SNRPB MFN2 SYF2 TCERG1 DNAJC8 SEC23A KLHL26 CCNT2 MIDN FURIN HERC1 KDM5C RAE1 EIF3H NUP88 NXF1 RBBP6 FBXL12 SLC38A1 CDC42 PUF60 SAP130 RARS1 RNF103 MEPCE BCAS2 PRKAA1 DCTN6 RNF19A MAPK8 ANKRD12 HNRNPUL1 CHMP2B RBM34 CANT1 MYLIP DUSP12 MAPK6 ABCG1 PIAS2 ABHD5 ACTR5 HSPA9 SPIN1 DNAJB1 SOCS5 PHF3 CCDC47 NMD3 DCTN4 BMS1 CDK7 RICTOR EP300 EFTUD2 EIF2A USP7 RAB18 ACTR10 DHX35 NRAS SENP5 CBX6 DHX8 POR HBB APPL1 ASB6 TOP1 PINX1 C9orf78 SESN1 EPAS1 CEP135 GOLGA4 DUSP2 CLK1 LTA FASLG PDRG1 KDM6B DPM1 ASXL1 RPL31 MRPS30 VIRMA NGDN USP14 NAF1 LRRFIP1 ARHGDIA CWF19L1 UTP18 AFF4 RIPK1 TBC1D13 PLAGL2 MED30 MAPK13 KDM6A NFKB1 DNAJB6 CDS2 MORF4L1 COMMD5 BIN3 PPP2R5B NOL10 HNRNPH3 ELP2 MYO9B CREBBP PSMD5 VPS26A DDX54 XAB2 PPP1CB ZNRD2 RRP15 KPNA4 MAPRE1 FBXO7 NECAP1 GPS2 PXN UBE4A KDM3A SYNGR1 EEF1D SUPT6H RPS14 FIP1L1 ANKRD9 RAB22A DHX9 CABLES2 PMPCB PHC3 HSPA13 BAG3 CHD1 RPS21 GNL1 NUP153 RNF7 PAF1 YJU2B BAG4 CLIP1 PRPF4 TFB2M MARK3 B4GALT1 WBP11 RSL24D1 CALM1 LSM8 DDX21 NRBP1 ATG3 DDX3X JAK1 RNMT PTPN2 PIP4K2C SCFD1 PPWD1 FBXO21 NOL11 CIRSR EP400 ARMC8 PDCD4 STX1A PCM1 KIF1B RAB5A GORASP2 HBP1 RPS29 CPD GNL2 FBXW7 NR1D2 NFKB2 PIK3CA TTC19 POU2F1 USP11 SURF4 RPL7 CCNH NUP155 RPL14 DCP1A GPR65 RAB14 CCT2 ODC1 SMC4 TNFAIP3 POLR1B CSE1L STAT3 STAU1 BUD13 CXCR4 CWC15 CALCOCO2 BMAL1 CHRAC1 MRPL54 FUBP1 RAB8B UBA5 POLR1F COX4I1 LONRF1 RPL32 GCC1 CEBPZ CNOT8 POLDIP3 CBLB KLHL18 RPS6KB1 EPOR WBP4 DDA1 GTPBP4 IL21R HEATR1 DHX15 CRY1 NSUN4 HSP90AB1 GGA3 THOC1 SIN3A SIRT2 CD44 SOCS3 ARID4A CUL2 PIGA SRRM1 RAB35 GNL3 PHF20 SF3B2 TRIM23 DNAJB9 CSDE1 ZNF212 KDM2B COPA GNE GNB5 KCTD6 ARPC1A RBBP5 MRPL47 SNIP1 NOP2 PNPLA2 CDC40 NCOR1 STAM GTPBP1 SENP2 PTPN1 RPL36 EIF1B CLASP2 BCCIP CYTH1 CASP9 CSNK1D TOPORS TFAM OSM EIF2AK3 DDX24 ABCE1 DYRK1A JUNB ABI1 FBXO11 LONP1 PHF5A FBXL3 ATF2 CHMP1B RAP1B MED23 RHOG RPL22 RPF1 TRIM4 BCL7B MED10 RNF138 ING5 KAT5 PAK2 LDLR SIAH1 MED19 TNFRSF10B PLEKHG2 MDC1 CCNT1 DERL2 IRS2 TSPYL2 MAPKAPK2 HERC5 TRIM11 NDEL1 CCT6B HNRNPL RPS28 PSME4 ANXA7 RPL29 RPL34 TICAM1 RIOK3 UBE2H CNOT6L NXT1 GNA12 NUP98 RPS27A BAG5 GEMIN4 SF3B1 RPS16 TSR1 ATG12 FYN PHLPP2 MED9 PPM1B GOLGA2 GTF3C4 EIF4A3 RPS23 RRP12 SURF6 RB1CC1 EXOSC2 SAP30BP PER2 UBA6 ALKBH5 SEC22C NGF ING2 ARID4B RNPS1 COPB1 CIB1 METTL14 PSMC6 FNIP1 INPP5E GCC2 CLP1 CACNA2D2 MAF CCNY HNRNPA1 MED29 RPL12 PTP4A1 TOM1 MAX PCBP2 ARHGEF7 AP1G1 PPM1A RNASEH1 GTF2B RAB5C GABPB1 GRPEL1 GNAI3 SOCS1 MNT SIAH2 STXBP3 MED26 U2AF1L4 NSUN2 MRPL44 IQCB1 BNIP1 NAPG PRPF31 WDR36 RABGEF1 PPP2CA EIF3L ARIH2 BIRC2 CRNKL1 CCAR1 SNRPA1 NIPBL MAP1LC3B FAU RPL15 FOXO3 RPS25 MED6 EDC4 PPP2R2A UBAP1 CRTC2 RINT1 VAMP2 OXA1L ILF2 METAP2 COPS2 HSPA5 MRPS22 EIF1 KRR1 FBXO31 DIS3 USP39 SART3 FOXO1 SNW1 RPS3 SLU7 SYNJ1 RPL23A ERGIC1 DDX27 WDR74 RANGAP1 RAB21 IL23A MED17 ISCA1 EXOSC9 NR1H2 NDUFV2 ADAMTSL4 ATG4D DHX36 ATP11B CHD8 CTDP1 RAB9A CSNK1A1 BUD31 DDIT3 SMNDC1 ATG2A USP10 CD55 NUP160 C1orf35 SRRT SEC24B JOSD1 ERICH1 SAR1A WDR20 SLC2A3 ITK MAK16 H2BC21 DHX33 UTP23 SMAD7 FBL ING3 ATG9A PTPN23 MASTL GATAD2A ARL5B NUP54 ARIH1 CHMP1A GDI1 DNAJB12 ASB7 CYBA ATG5 PICALM PIK3R1 SNAPC1 PSMD12 NUP107 ADRM1 GSPT1 LPAR2 UBE2B DDX55 YJU2 DYNLL2

Column: pone.0262739.s001.xlsx-ATLL-Unnamed_5
Genes (599): UBXN4 ZC3H18 PABPC1 PMPCB PTPN7 UNC119 RNF38 SART3 UPF1 NSUN4 SEC22C NFYA YTHDC1 PIK3CA NSUN2 MRPS22 SLC9A1 KIF3B PRPF18 DHX8 MRPS7 SMARCD1 SMC4 NECAP1 SHC1 TNF USP16 XPO4 PINX1 ZNF250 TUBB2A WIPF2 RPS27A NFKBID OASL PHIP RPL7 KDM6A VPS26A TRIM23 RPL31 CWC15 DHX15 LSM8 GNB5 CBLB MBIP ZNF571 UBA6 RBBP5 SAP130 HNRNPA1 POFUT2 IRS2 PLEKHM2 CCNYL1 FIP1L1 PPP2R5B RNF103 RAB3GAP1 PIGA SOCS1 CHMP2B SNRNP200 YPEL5 UBAP1 DDX55 NUP153 SESN3 RNF138 PPWD1 DCTN4 DOCK2 NR1H2 TUBA4A NUP98 PDE12 PAK2 RNPS1 TNFRSF10B FYN HNRNPUL1 SIN3B PIGT DYNLT3 SUPV3L1 GCC2 TOM1 POLE3 TAF1 FBXO31 SAR1A LPIN1 AP3M2 SRRT ZFX TP53BP2 MASTL RAB33B HEATR1 ZNF3 MED23 PLIN2 USP42 MAPK6 RPL14 CCT6B SENP2 IQSEC1 USP39 KDM6B IDI1 ARID4B TSC22D2 UTP18 PHF20 TAF4B RB1CC1 CCT8 TOR1AIP1 RPL35A VPS4A ZNF432 YES1 STXBP3 CNOT6L TRIM11 MAX GTPBP1 MED29 CNOT8 ISCU JUNB RAB18 KAT5 SLU7 TNFRSF13C PDCL KRR1 ATG9A COPA UBR4 MAPKAPK2 SAP30BP INSIG1 CCNT1 ROCK1 PTPN1 TRIM4 TSR1 MEPCE UBE2Q2 HERC1 HNRNPH3 TOP1 TGS1 PSMD12 CTNNB1 XPO6 CRY1 RASA2 RPS28 NOL10 IMP4 NUP205 RICTOR ZFAND3 RBM22 UBXN2A PRPF31 PIK3R1 FBXL3 MAPK1IP1L ILF3 ZFP36 PRPF4 TFB2M EFTUD2 PER2 CDS2 UTP15 DYNLT1 ZFP36L2 EIF5 RBM23 NUP160 YWHAZ METTL14 STAT3 SLC25A36 NUP35 CLINT1 RPL18 DDX54 DIS3 RAB35 STAM GPR183 USP7 SOAT1 ZNF326 NR3C1 STRN4 POU2F1 RAB1A TAF1D DNAJB6 BUD31 THOC1 DCTN6 PRKAA1 SLC7A5 PPM1B RABGEF1 ATG2A ASAP1 NFKB1 HSPA13 TRIM26 MSL2 RUNX3 NCOR1 MORF4L2 JMY PTBP2 CPD PPP2R5C RPL35 ZCRB1 NOP53 JAK1 RRN3 SLC23A2 NRAS PIGH PXN FAU LONRF1 SPAG9 SOCS5 SNAPC1 RBM28 FEM1C GOLGA4 RAB22A DHX35 CCNH NUP107 UBE2H CLK4 PIGL CDK7 SPTBN1 PCM1 SMNDC1 PPP2CA USP14 LSM14A ELL2 STRAP KRAS FYTTD1 FAM53C EIF3L RIPK1 NUP88 NUFIP2 DDX27 RHEB FOXO3 DYNLL2 RPL36 TM9SF4 SDCBP MYLIP TGFBR2 MED26 TUBGCP2 ZNF451 LPAR2 KPNA4 MAP1LC3B ZNF331 GORAB HAUS2 RABGGTB SUMO3 RPL36AL SRP54 MRPS30 PPARD PSMD9 GTF2B B4GALT1 UBXN1 VAMP3 SNRPA1 THUMPD1 KPNA6 GNA12 UBA5 UGCG MAPKAPK5 SIAH2 GTPBP4 ARF1 NAF1 TNFAIP3 DBR1 CSNK1A1 VAMP2 RINT1 RPS23 SQSTM1 FOXO1 DYNC1LI2 SURF6 GRPEL1 PSME4 GRK5 ILF2 POLDIP3 DDX6 TOPORS NUP155 ASB6 PPP1CB CASP9 NDUFV2 PUF60 RNF19B NUP54 POR RRP12 MED17 WDR75 FAF2 SF3B2 SRC RPS21 SEC16A NUP188 FBXL12 RPL8 STX1A KLHL28 NGDN RNMT KDM5C EIF1B SURF4 IQCB1 TIMM8A CLP1 MED4 HNRNPL TMF1 HSF2 CRNKL1 GSPT1 TNRC6A DCP1A ZNF689 NIPBL NOP2 TNRC6C PBX1 GNL1 HSPA9 FRAT1 UTP23 DDA1 PPP1R2 UBE2D3 RPL15 IFIT2 SNW1 CXCR4 SOCS3 GOLGA2 ATG5 VPS37B ATG4D FBXO11 COPS2 RPS14 SNRPB U2AF1L4 UBIAD1 RPL29 OXA1L PLEKHG2 NR1D2 CEBPZ UBE2B EP300 WDR48 YTHDF3 MED30 RNF19A TBC1D15 CDC42 RANGAP1 HSP90AB1 PICALM NDEL1 DNAJC8 RPS29 SNIP1 YTHDF2 SYNGR1 PPP1R3B DHX9 ZNF324 RPS16 EXOSC9 CREBBP MAEA EIF3A ZNF830 MACO1 HSPA5 RHOQ USP3 RHOG PPP1R16B WBP4 CWC22 RAB8B NMD3 ULK1 NXF1 FBXO21 WTAP TCERG1 APPL1 RAE1 SLC25A3 ASB7 NEDD1 MRPL54 RIF1 YTHDF1 MED10 STX11 PSMD5 PHC3 RPL23A USP11 SIK3 TCP11L1 COPB1 MARF1 SSH1 PAF1 SEC23A PHF5A PNPLA8 RBPJ VPS11 YBX1 P2RY10 YTHDC2 FBL EIF2AK3 TSPYL2 SUPT5H RAB5C TFAM ZNF394 NOL11 SEC24B SCFD1 MAD2L2 TBC1D23 WDR73 TUBGCP5 EDC4 RNF7 CCNT2 RPL32 SIN3A RIOK1 INO80D HECTD1 BUD23 RBM34 WDR74 GNL3 CUL2 GGA3 PHF3 GOSR1 WDR36 TMEM11 MED6 FBXW7 PTP4A1 UQCRB KDM3B RBBP6 UBE2J1 RPF1 RPL22 WBP11 SF3B1 SRRM1 ZNF687 ELOA PIP4P1 WDR5 NFKB2 RAB9A PPP2R5A RLF RPL34 RPS6KB1 CRTC2 RAB21 NDUFS3 RAB14 ZRANB1 NKTR PCGF5 WRN NUP214 ZNF746 PPP1R15B RPS3 NAPG XAB2 GNL2 SUPT6H RELB HMGCS1 ELL MFN2 TOMM20 MBTPS1 WDR26 EP400 EIF3H SYNJ1 RIOK3 PTS MAPK8 MATR3 BRIX1 ETF1 CTDP1 OPA1 PSMD11 RCE1 RSL24D1 SH3GLB1 SIAH1 EEF1D RPS9 RRP15 PRKCE RAP1B PPP1R15A MAPRE1 CSNK1D PABPC3 EPAS1 RAB5A MORF4L1 MPHOSPH10 PDS5B EIF4A3 IFT57 UBE2N RPS25 SMAD7 NXT1 FBXO7 VPS4B HBQ1 SYF2 PMPCA RTN4 MED9 PPIG DHX30 DDX24 PCBP2 NAT10 UBE4A CXCR5 CRY2 STAT5A PPP2R2A DYRK1A TFG MTMR6 BCL7C MAK16 ATG3

Column: pone.0262739.s001.xlsx-HAM_TSP-Unnamed_1
Genes (50): CAMK1G HM13 GSDMB SF1 PIK3CA KRIT1 CREB1 CUL4B DDX51 ATF4 HERC4 SEC24B NDUFS1 HSPA4 EDN1 AHR ENTPD4 HNRNPU ADNP DDB1 ATG12 RBM39 SMAD9 RNF19A CTNNB1 CD44 KHK PDCD7 RAPGEF1 RNF115 OGT FASTK MAGT1 PHAX MCM8 IL10 ARHGAP4 FBXW7 SF3B1 CRCP CCNL1 BIRC3 CLK1 EXOC4 FARSB RHOQ DCAF5 HNRNPH1 FBXO9 OSGEPL1

Column: pone.0262739.s001.xlsx-HAM_TSP-Unnamed_2
Genes (48): CLK1 RAB37 SF1 TRIM38 RBM39 YRDC UGCG TRAPPC2 MRI1 IL18 HNRNPU KLF2 LRRFIP1 SNAPC1 ZMYM2 BECN1 SSR2 RPS6KA3 NUBPL UGP2 RNF19A CYLD POGZ DDB1 YY1 SF3B1 TIA1 ZNF526 BPTF RHOQ PIK3CA IL10 TCERG1 EDN1 TAGAP EIF2AK4 SNX1 ROCK2 PNPT1 IKZF3 TGFBR2 EXOC4 VHL MATR3 CREB1 PSMA1 OGT RNF115

Column: pone.0262739.s001.xlsx-HAM_TSP-Unnamed_4
Genes (808): MADD PPP1R2 DDX50 GTPBP4 MYC DHX35 PRMT6 RRS1 ATAD3A TMEM131L CIAO2B EIF3L XPO1 LDHA EIF2B2 IWS1 PSMD1 PHPT1 CTBP1 ADCY3 RPL24 NDUFB5 DTD1 HGF CTPS2 PLEKHG2 GTF2H5 PCGF6 COQ3 CCDC43 HSD17B8 RNMT NOL11 RPL35 BCL9 SNRPD2 NLE1 CISH TFB2M MED6 COXFA4 MRPL3 ACOT4 PPP2R1A CEP55 CPA3 ELAC2 DCUN1D3 MAT2A SSR1 MRPL17 CRBN SAE1 DGUOK FBXL3 LSM8 PRDX4 NDUFA9 MRPS31 APTX MAPRE2 CLASP1 RPS27L UTP15 BARD1 GNPAT DUSP12 FBXO15 WDR36 UBTF PEBP1 KRTCAP2 LNX2 MAP6D1 MRPL2 NUP205 SAC3D1 RPS4X MCM10 PREPL PSMB5 ENO2 CRY2 CHCHD5 PRC1 PSMD10 NCOA5 PRPF4 MCTS1 BUD23 GLO1 EIF4H CXXC1 RPL14 ASPM NDUFA11 AK3 DCTN3 KPNA2 EIF4A2 PCNA AP2A2 ATG5 RPS24 CSNK2B NUDT2 UBE2D4 SRP72 PIGH RPRD2 CAD RNGTT CHORDC1 BRD2 GEMIN6 BUB3 IDH3B PCNT CRELD2 CD4 RPP40 NDUFB11 ADAT3 ACVR1B FBXO22 MRPL32 DDX10 TOP2A NUP93 SARNP ACSS1 BIRC6 PDHB BET1 POLR2G RPN2 GPN1 ATN1 POLD1 HIBADH EDC3 TRMT5 COMMD6 ELP2 POLE4 PRDX6 MRPL34 KLHL9 GALM SDHC CPNE3 LIN7B MRPL35 SFPQ TRIM28 CHRAC1 BST2 CDK10 COPS4 GTF2E2 UBE3C PSMA3 ACTR5 AASDHPPT GTF2H4 RPS3 INTS12 MUS81 CALU CD3E LPCAT4 DIPK2A ACTR8 GEMIN4 MRPL48 MAPKAPK5 MACROH2A2 GNPDA2 BYSL SNRNP27 EIF3D UBE2V2 TRIM32 SUPT5H UBE2Q2 PSMD8 PSMB7 IPO13 COX5A ATMIN DCAF17 LLPH RFC4 ATP5MC1 HACL1 ALG6 PDRG1 SNUPN PAK4 MRTFB ELK1 LSM2 TRIM4 DNAJA1 HNRNPAB CHCHD10 NENF IL2RG MRPL55 SUMO3 CHCHD2 SRPRB NDUFB3 FASN AXIN2 EIF6 PIAS3 EDC4 PSMB4 LARS2 DCUN1D4 HLA-DPA1 LRPPRC BRCC3 BLM CENPE MRPL9 MOV10 NDUFA8 MEA1 NDUFS4 SCO1 CHEK1 LSM5 NAF1 PPP2CA SLC25A12 DLST GPN2 PPM1B ARFGAP1 DPH2 PDCL BCS1L TIMM29 ATP5F1C NUSAP1 RAB40B RBM14 FBLN5 CISD1 MRPS9 PSME3 COX6A1 SNRPG RWDD1 RPA3 CHMP7 NFKBIE HADH NUP54 HLA-DPB1 PDCD5 DCP1B MIS12 ARFGAP2 COPS8 PCLAF GGNBP2 MRPS22 GAR1 COX6C HSPE1 NCK1 POLR2L MRPS15 TRIM44 PSMB1 DDX24 NDUFAF2 CHCHD6 YEATS4 TTC27 DHX30 FARSA MRPS7 MRPL36 DHDDS POLR3B NUP88 KARS1 CPSF4 MARS2 MRPL50 MRPL13 TRMT11 HPRT1 NIT2 SUCLA2 BNIP3 ACO1 TAF1B PTTG1 PMPCA ACAA2 LSM3 SNX4 TIMM23 GOT1 DCAF7 RAD17 ARHGDIA RRP15 RPS27A MDH1 ASCC3 FBXL16 HMGN4 NOL6 MAPK6 SF3B5 FAU GNPDA1 ELOB RPL26L1 NUDT9 ANAPC11 TRAF3 NTHL1 RIPK1 POP4 AK2 PPAT METTL1 MRPS11 COX8A CSTF2T LY6E INTS11 ATP6V1D POLR1E MRPS5 COMMD1 RIOK2 PEX11B EXT2 GTF3A UQCRC1 MSH2 SHMT1 EXOSC6 RPL34 MLLT10 MRPL22 PUS3 CRY1 IFT57 FANCE NOP14 PFKP RPL23A PRKRA RPL35A COG7 MRPS18C REEP5 RAD51C POLR2C KCTD9 USP5 PSMD6 ATP5MG SNAP47 CKS1B CAMSAP1 DOLK APEX2 PAICS CTLA4 OXA1L NUDT5 DNMT3A SEC11C MRPS30 RPS15A AIP AKR1B1 NUP37 SNRNP35 ITGA6 IDH3A DRG2 AURKA ZNHIT1 BRF2 GPX7 PRPS2 HERC2 TIMM9 MMUT FBXO4 ATP5PF TIMM10 MRPS33 CDC20 REXO2 GSPT2 RAB33A PA2G4 MTHFD1L UBQLN4 RNF34 NOP2 NDUFAF4 SNW1 PARP2 DNAJC8 RPA2 EIF3F DCTN2 PSMC3 NDUFA3 RPS21 SCD KEAP1 COPB1 UBE2D2 RNASEH2A ARIH2 DRG1 PUS7 BOLA3 CEP250 FOXRED1 RPL7 TYMS MTRR POLD4 IRF3 ACAT2 FUS PGRMC2 SSBP1 PRKCA POLR2A CDC26 MTAP CDCA4 COIL DUSP2 ESD DNAJB9 GLMN MRPL43 COG6 NARS1 EIF3E FTSJ3 UCHL3 NDUFB2 TADA1 PDS5B PELP1 ZNF593 RPS29 ALKBH3 SLC35B4 PRPF19 LAS1L RPS5 IPO4 ERCC8 MTOR ABCF2 ATG4A GMDS COX10 DPY30 ADSL POLE UQCRC2 ELOC DYNLT3 RNF113A EXOSC3 FARS2 INTS2 CCT4 ENOPH1 TRAPPC2L NCAPG NCBP1 PHF1 NDUFS3 PDCD2 CIB1 FDX1 CLNS1A POLRMT HDAC1 NUBP1 MED27 SRRM1 IARS2 RPS25 PSMB2 POLR3F IMP4 NDUFB8 NDC80 SOCS2 EIF3J NAE1 ADCY9 IGBP1 GFM1 FAF2 CPSF2 METAP2 FTO BTRC MRRF CENPN SPSB2 PHB1 PRPS1 CMPK1 MYO1C IMMT COPS5 SMARCA2 LRIG1 CSTF2 TMED3 ATG16L1 POP5 HYOU1 EIF3H RACGAP1 IPO11 HSPA14 DAG1 UFSP2 OIP5 WDR12 PDHA1 BTG3 CHCHD4 COX4I1 NECAP2 RPS6KB1 TRA2B RCN1 BBS1 HEATR6 SRP68 CSE1L MRPL49 HNRNPF NUP42 EXOSC5 POLA2 SETD1A PEX16 CWC15 UBE2Q1 NUDCD3 DERL1 ARL6IP5 GTF3C2 EIF3A RPS7 NHP2 ANKMY2 GRPEL1 MTHFD1 ATPAF1 MAK16 BBS7 DEPDC5 DDX46 GPATCH2 CEP164 DNAJC19 SIRT1 NDUFS7 TNPO3 BAG5 FBXL15 CENPK DYNLT2B PHGDH SMARCAD1 MTR IFT25 TEX10 PSMC1 RPL36 RBM28 AP1B1 NOC3L MIX23 KCTD6 MRPS14 NME7 NUP160 MRPL18 COMMD10 ELOA KIFAP3 GTF2F2 MCM6 CCT2 UXT TWIST1 EXOSC7 COG2 HSPA5 AHSA1 PRPF38A GMNN RSL24D1 SRM AGA CCDC12 PCGF1 COPZ1 PSMB6 TAF5 AKR1A1 DNAJC9 NUP210 TTF1 CDCA5 DET1 CCNF IMPA1 FH CENPQ MRPL46 NDUFA1 IFT88 BRMS1L PPP3CB DYNLL2 CBR1 PDCD1 CCDC86 DYNLL1 LMAN2 CYC1 NUP133 REXO4 PSMD4 DNAI2 DCUN1D5 MKS1 ERH RFWD3 CKAP2 ACTR6 TSR2 RFC5 UBE2N MDH2 NCAPD3 EPHA1 SOD1 PPP1CC PMPCB POMP HSD17B10 LYRM4 UBA6 MFAP1 GRPEL2 RPF1 SNAPIN CPSF1 GINS2 MED19 SF3B3 PSMD14 EIF4A3 NDUFB10 POLR2F DDX60 PSMB9 TPI1 CCNH DARS2 EPHB6 RNF20 CACNB3 ALG8 CDC23 DNAJC14 NDUFA13 LSM1 RAC2 GRWD1 RIOX1 MCEE PEX19 DNAJA3 KIF11 CWF19L2 ERCC3 PRORP CHST7 PSMC5 DHX16 NXT1 BMPR2 MAGEE1 AGL LEMD3 GEMIN5 AUH CD2BP2 SDAD1 SMC2 DNAJB11 GTF2A2 ICOS EMG1 NDUFC1 CAPN2 MPV17 MALT1 POLR2I POLE3 NUP107 MRPS12 SLC25A4 CIAPIN1 CCNA2 SEC61B ERLEC1 CASP7 ARID2 DHX38 DCAF4 MAD2L1 LCMT2 NUP188 NSDHL HINT1 PPIL1 TMED9 FIP1L1 PRPSAP1 SPCS1 VARS1 IER3IP1 NIF3L1 TMEM9 POLR2D NDUFAB1 POLR3K COPS6 EIF3K PFDN1 UCHL5 STAMBPL1 SNRNP40 CETN3 DDA1 USE1 HDAC3 MAPK9 GBF1 CCT5 SURF6 MAP2K1 HDDC3 WDR5 MRPL38 EIF2S1 DCPS HABP4 UBE2T MRPL15 TTC1 PSEN2 GEMIN8 DLD NOB1 NSUN4 HADHA MLEC GSTK1 COX7C DPH5 MGMT LDLRAP1 CAND1 ABT1 POLR1F YEATS2 LSM14A NUP155 AFG3L2 DERL2 MBIP CCNB2 PTPN11 MRPL40

Column: pone.0262739.s001.xlsx-HAM_TSP-Unnamed_5
Genes (811): PSMB2 PCGF6 COX10 ATP6V1D VAMP4 VPS53 GTPBP4 PCNT MDH2 GOT1 MPV17 NDUFAB1 SUMO3 CENPN UBE2D4 TMED3 NARS1 PSMC5 IDH3B TRAF3 NDC80 TUBG1 PTGER4 YTHDF2 RPL35 TFAM WDR77 RNF113A TMEM177 LSM14A SMARCB1 TSFM NXT1 TMEM115 DDX50 MAD2L1 DET1 UTP15 PUS7 NCBP1 CD4 SMARCE1 RFC5 CDCA5 FBXL15 SNRNP35 FIP1L1 REXO2 FASN TRAF2 RPRD2 NDUFA1 PRORP UCHL5 PRRC1 RPAIN GTF2H5 EXOSC3 CBR3 TRIAP1 ZW10 FBXO4 PRMT6 PPP1R2 PSMD9 COQ5 GPHN FARSA NDUFAF2 SNTA1 IPO13 ZNHIT2 NUP42 RHOF SND1 METTL13 WDR12 CSNK2B PPP3CB ZNF256 TTF1 DDX46 FDX1 DCUN1D4 PHF19 THOC6 SART3 COPS4 CSTF2T FANCE LMNB2 MMUT EIF4A2 HDAC1 EXOSC7 DCAF4 GTF2F2 SUCLA2 SCD ELOB CIAO2B GPD1L NDUFS4 DPH5 UBTF GEMIN8 FTO PARN ERCC8 MLYCD TARS1 ZC3H8 RPL24 COPS5 MAK16 TOMM22 MRPL18 UBL5 RNMT DDX24 MRPL40 EIF3J UBE2D2 CPSF4 ELP4 TMEM126A MRPS5 POLR3K RPL7 CCT4 NUP133 PDCL GPN2 PSMD6 PHB1 NUP205 EIF3E CDC23 PDCD1 PMPCB DERL1 SNRPD2 DNAJC8 OXA1L VARS2 KARS1 NOAZFP SMAD7 USP47 MUS81 MRPL13 MCM10 PSAT1 ZNF622 IPO4 ADCY9 NIT2 SNIP1 SKIC8 PDHX PPAT SIRT1 RPP40 WDR4 TRMT11 DNAJC19 NDUFA11 IARS2 RRS1 SRP68 TOP2A SIL1 NDUFA3 SUB1 CCT2 ENO1 SOD1 NSUN4 CXXC1 PHGDH UQCRC2 RAC2 COG2 ZNF706 PSMD4 MRPL3 DNAJA1 DHX38 MOV10 PPP1R3F TAF1B NDUFC1 RRP15 POLR1E COMMD6 TRMT5 PSMB7 RPS24 CENPQ RAD17 HYOU1 DHX16 ELOA XPO4 TGS1 ZZZ3 CHCHD5 TXNDC11 COXFA4 NUB1 SRPRB COPB1 MYO1C ZNF22 PPP2CA UBA6 PDCD2L CDC20 PSMD1 DDX10 POLR3F HKDC1 TOE1 LSM5 WDR5 SPCS1 VMA21 UBQLN4 SLC25A4 IFT54 NECAP2 GAR1 CSTF2 ZMYM4 KIFAP3 TFRC EWSR1 PLCD1 RPL14 PRPS2 ZNF544 RSL24D1 NUP160 RGS1 POLR2G LSM1 CZIB ZMYM3 TRIM32 ZNF792 ERH PSME3 NOP14 MRRF RNASE2 CDKN1B MAPKAPK5 RWDD1 RFC4 NDUFB5 IDH3A PPP2R1A RPS21 ZNF30 DPAGT1 GNPAT MTHFD1L NDUFA9 SNX4 POLE4 SEC62 SHMT1 UNC50 GINS2 SAC3D1 NUP155 ZNF593 VARS1 MTRR USE1 PHPT1 UBE2Q1 RBM15 ASCC3 SARS2 GALM TRAPPC3 PAICS TTLL12 PRPF19 TYW1 SURF2 PELP1 RPAP1 PFDN1 DERL2 NME7 CIAPIN1 RPA2 PSMB5 EPHB6 SLC35B1 HADHA NUBP1 VMA22 NCAPG DCUN1D3 SNRNP40 DNAJB11 AK2 POLR2A SETD1A RPN2 HSPA14 PRC1 GEMIN4 PTPN11 MRPS31 GEMIN5 CLASP1 XRN1 TIMM9 POLE3 NOL11 TRA2B CENPE HADH MRPL2 KCTD15 PTTG1 CCNB2 SLA2 SMARCAL1 TBCB TFB2M GMNN CRY1 MRPL55 SF3B5 INTS12 TRIM4 CCNF CCT5 SCD5 MSH2 POP5 COPS6 VAMP8 SRRM1 UHRF1 RABGGTB INTS2 PCCB DYRK4 OXSM PIP4K2C MRPS15 NDUFA13 SFPQ SKA2 SEC11C RPA3 MRPL34 ZC3H15 PDHB TAP1 BZW2 BET1 DLST SLC9A6 COX6C GUSB PPP1R7 MFAP1 HINT1 TIMM10 CCNA2 DCTN2 WWP1 MTX2 TNPO3 MRPS30 CRY2 RBBP9 RNASEH2A VPS26B NDST2 EIF3F PRDM4 RACGAP1 NOB1 SS18L2 TRIP4 PRPF4 SUPT5H MTOR RPS29 SCO1 LAS1L SUPV3L1 NDUFB8 SSBP1 MRPL9 FBXL16 MRPL36 SMARCA2 MED27 ZNF175 YEATS4 DYNC2I2 POLR2I HPRT1 TRIM28 ATG5 NUP107 TEX10 RNF34 PRDX6 UBAC2 NFU1 UBE2N RBM14 HDAC3 PSMB6 SETMAR MRPL22 RPS6KB1 CHCHD2 UCHL3 RYR1 GBF1 SF3B3 MDH1 DCUN1D5 GLMN UQCRFS1 RPS4X NDUFAF4 TMCO1 TTC27 MTHFD1 TIMM8A NAE1 LAP3 ZNF529 PRPSAP1 STRBP SSR1 NDUFS7 TRAPPC2L HERC2 LRIG1 ATP5F1C GEMIN6 TYW2 PDE12 OIP5 COPS8 SPSB2 FUS SDF2L1 NOC3L PRKRA NDUFB10 STRAP CHEK1 THADA DHDH TRAP1 RPS15A SOCS5 WDR7 MCM6 COX8A FAF2 STAMBPL1 CHCHD4 CAMK4 RPL23A CEP250 COX6A1 EDC3 REXO4 ZFYVE19 PCNA CKS1B VRK1 FAU EIF4A3 DHX36 PCLAF TSSC4 HMGCS1 GNPDA2 SLC2A8 RCN1 ENO2 SNRPG NUP210 PEPD EIF3D GLO1 RPL36 EIF3A RRAGA TAF5 NUP93 PSMD14 PSMC3 MRPL17 MRPS22 COX4I1 HACL1 RAB40B SLC33A1 POLR1F GRPEL1 ZNF207 HSD17B10 ZNF615 NAF1 MRPL35 LDHA RECK XPO1 PRPF38A PFKP TPR DYNLT2B FCER1A SGSM3 SNUPN NDUFA8 VCP KLHL9 TMEM147 LYRM4 POP4 HSPE1 UGDH UBE3C MAN1C1 KIF11 SLC30A9 CHCHD10 NDUFB2 UQCRC1 ATP5MG RHEB TMEM126B DHX30 USP5 UBE2Q2 NOP2 BNIP3 PSMC1 METAP2 EDC4 NUP54 DNAJC9 RAD51C ERLEC1 ACTR8 EXOSC6 TOMM34 TAF9B NHP2 ZCRB1 SNAPC5 MAT2A ZNHIT1 VBP1 RNF25 POLR3B UXT MED6 COX11 SEC61B EXOSC5 MYC NUP88 FARS2 PSMB4 DCAF7 TRIM26 CSE1L ZNF302 ZNF616 NUSAP1 SURF6 IFT25 GRPEL2 COPZ1 PRSS23 COX7C HNRNPF PRPSAP2 TPI1 SMC2 SAE1 AURKA ISCA2 PEX19 POLE HS2ST1 POLD1 NUP37 IMMT KCTD6 DDA1 EIF3H GFM1 DCPS PIGK CALU ZNF383 EIF3K NUDCD3 RPS27A MRPL48 MEA1 CYC1 NDUFB3 IFT88 TIMM23 PCCA BBS7 EIF2B5 VPS33B SLC20A1 SLC35D2 SDHC PEBP1 UBE2V2 PSMD8 LSM8 RPL35A SIGMAR1 RIPK1 FBXL3 POLR2L DYNLL2 CPNE3 ACSS1 SRP72 FTSJ3 GTF2H4 GSTK1 EIF2S1 YEATS2 XRCC3 PSMB1 MRPL38 PSMA3 VAT1 FBXO15 MRPL15 RASA1 MRPS9 NDUFB11 GRWD1 MRPS11 MTR RPS7 TADA1 PFDN4 MRPL46 WASHC3 PDS5B LRATD2 RPL26L1 BUB3 IWS1 SNRNP27 CDCA4 MIS12 LGALS1 SARNP PPP1CC RPS3 SRI ALG8 CDC26 HSPA5 MRPS14 TARBP1 PPIL1 PDHA1 CCR10 MRPL32 HIBADH RPS25 GSPT2 UBIAD1 POLR2F DYNLT3 DHX35 PMPCA HLA-DPA1 NOL6 SNW1 CTLA4 MAN1B1 NFE2L1 TMX1 TMED9 LRRC47 FH ZNHIT3 USP21 DCAF17 PSMD10 PSIP1 ELOC TYMS TSR2 WDR36 TUBA1B NLE1 LARS2 IL2RG ATP5PF USP39 SOCS2 CHCHD6 MAPK9 AK3 PA2G4 FBXO22 SLC25A12 PITPNB RPS5 MAN1A2 PRKCA DOLK IFT57 PGM2L1 RIOK2 COX5A NCAPD3 PRPS1 TIMM8B UPF3B TGIF2 MRPL43 ATP5MC1 MRPL50 DCTN3 SRM RALA UST SDAD1 RPF1 RPS27L IMP4 EMG1 ROMO1 COG6 TFPT FUNDC1 KPNA3 CWC15 VPS35 SIRT4 PARP2 EIF3L POLRMT NTHL1 ICOS ZNF276 MARS2 LSM2 LSM3 UBE2T PAFAH1B3 NUP188 TSEN2 PDP1 KEAP1 MRPS18C MRPS7 BUD23 OCIAD2 HLA-DPB1 SUCLG2 RBM28 MRPS12 CKAP2 NDUFS3 SNRNP25 CEP55 MRPS33 SSR4 DYNLL1 COG7 SERBP1 POLR2C MRPL49 ERCC3 POLR2D RNGTT POLA2 ELP2 EIF4H METTL1 GDI2 TWIST1 RPL34 CBR1 PARL YES1

Column: pone.0262739.s004.xlsx-Sheet1-Unnamed_0
Caption: and 716 significant genes were found for ACs, ATLL, and HAM/TSP, respectively (Fig 5, **S4 Table**)  The classifier genes for ACs, ATLL, and HAM/TSP resulted from multi-class SVM analysis.(XLSX)  Click here for additional data file
Genes (463): TYMS MAGEF1 EXOSC6 CEACAM21 CHCHD6 DENND1A ALKBH7 CKB SRRM2 NEK7 HELQ LRRFIP1 PNPLA2 CEP164 EID1 ADAP1 CBX3 TENT5C NUP42 DIS3 CAMTA1 PPP1R15A GPD1L AKT1 NECAP2 KDM2B CCDC138 MINDY1 CNBP STX1A GRAMD2B LIAS CTSO FHL1 TGIF1 KLHDC10 MGRN1 SPPL2B STAT2 RPS15A EHD1 NOP53 ISOC2 ARL3 CETN3 PPOX ATP7B QSOX1 KCTD11 PLSCR1 TAF6L ACSL3 GTPBP10 CDK6 OIP5 TCEAL4 IFNAR2 NIBAN1 LDOC1 RASSF2 SLC38A6 LATS2 QRSL1 PNPT1 BPTF LILRA1 NDUFS4 GPS2 TOP2A KPNA4 SEC14L1 RBM5 CHRNE ELK3 SQSTM1 NCOA7 CCDC90B ZNHIT6 C19orf12 AACS NCF2 OPRK1 LPCAT3 MAP2K7 WWP2 MEF2D CEP135 NIPAL2 PSMB10 IL17RC NT5C TP53I3 CD59 MCM8 UBE2O C15orf40 COIL NSD3 TSPAN5 SFXN1 TRAFD1 TAF4B CARD8 SOX4 DCUN1D2 FAM20B CLTC OSBPL7 LYPLA2 TRIP11 SCAF1 CNST KHDRBS1 ATP6V1A PLXNA3 MX2 TSPO COX4I1 MCM4 KISS1R ELF4 USP19 SMAD2 TLR2 LYPD3 TMEM216 SSU72 STK4 TTC5 EIF1B CS ARGLU1 H4C8 GOSR2 LEAP2 RBM15B IPO8 GSTK1 AP2S1 UNG CDC34 SLC27A2 H3C7 DNPEP SPRING1 ALDH4A1 IQGAP1 DPEP3 GINS2 SLC12A4 HGS VWA1 NOL7 PCNT ZBED5 RANGAP1 SYF2 HS2ST1 UPF2 ZNF668 ERP29 UBR4 SETD1A PLEKHB1 TIMM17B PTPRJ IL7R UVRAG SRCAP SNX11 LAT2 PLCB2 SELENOT TPX2 CITED4 RIOX2 TCF20 CSTA NCOA3 ESS2 CDCA4 NCAPG TRIB1 TSPAN32 NDUFB5 CALR ACSS1 EIF3E GNG2 RABIF ZNF706 FAM53C ARB2A ZXDA GFRA4 PCF11 RPS27L RNF112 ZFPM1 CBX8 NLRP3 GNL3L PML KLF6 CSNK1A1 ZNF277 MPPE1 MUC1 UBA5 ZNF180 ALDH3A2 SNX17 NINJ1 EMP1 XPO7 PCK2 TBC1D2 HPS1 ZNF14 MID1IP1 ORAI2 IKBKG CHAT UBE2D3 TMEM181 DRAP1 CNOT3 RALBP1 PGRMC1 TMEM109 MRE11 EGR3 ANKRD9 RFX1 MAP3K11 PHACTR1 MDH1 FGD4 DDX55 SAP18 CCT5 SMPD2 HOMER3 KRT73 COMMD1 DNASE1 ANKRD13C IFT52 DCAF16 RSBN1 DLD RBM38 MSC GPR153 LRRC45 ANK3 RNF213 REXO2 GORAB ITGB2 TAGLN2 GTF2A2 MAP3K1 MACIR RAB21 RECQL TPP1 UQCRQ PNMA3 TUBB6 SETDB2 MYL12A KCMF1 SRRT FGD3 SAFB TMEM184C RABGGTA DENND2D GNAI2 TYMP KRR1 IFITM2 KPNA6 RAD23A PIGW TMEM59 PI16 NRSN2 IL15RA TXNDC15 LEF1 ZNF551 LY9 GNPDA2 RDH11 NSDHL HMGA1 ENTPD6 TMEM131L CRIP2 SLC35E1 ACTR8 ACHE DDX3X ZNF33B IQGAP3 RIOK3 MAZ EPN1 DMAC2 SRPRB EGR2 POMGNT1 GABPB2 CNIH2 ENY2 PRKCH N4BP2 LASP1 ANKRD13A TSPYL1 BCL10 PCGF6 ARHGAP1 BTN2A1 HAGH ST6GAL1 CHEK2 ETV3 TSPAN18 ARK2N MCTS1 MRPL11 TRAPPC10 GPSM3 URM1 COX6A1 SOCS4 AIM2 GNPTAB BCLAF3 RPL15 SPATS2L COX18 RRM2B METTL13 SH2B2 DAZAP1 TBC1D5 CD38 TPM2 FASN LXN LMF2 PLCB1 IKZF1 DDX18 CEBPB TNFRSF14 ECHDC2 LAMP3 APBA2 TJP2 ASPM PLAA OXER1 XTBD1 ARSA HMG20B ANP32A ZNF629 ZFP1 RPS9 MAP1S MMAB RAB3IP ZFP90 STAT5B PLD1 NPHP4 SERTAD2 WDR89 PPIH TSSK3 ZNF624 NEO1 IL3RA CEBPD ECPAS IL6ST ELP1 USP25 ZNF3 ID3 PGLS KHK TTL ELAPOR2 SBNO2 RAB3GAP1 RBM43 KRTCAP2 TRIM25 UBLCP1 DDX56 AXIN1 MTG1 MYO9B YWHAE TNPO2 TPI1 HIRIP3 PRR7 CHEK1 MAMDC4 FLYWCH1 HNRNPR RAB14 ZFP64 QTRT1 CCDC92 LTO1 DBT LSM2 KIF15 MZF1 PGGT1B ZNF646 ABTB1 ITPKB MUC6 AGPAT2 SLC25A29 CAPRIN1 ZNF573 RGS19 CNFN HIPK3 NDE1 ERLIN1 HYCC2 SSBP1 EIF3F DAPP1 EXTL3 INCENP LDLR RAB8A CYBA HP VMA21 MAPK8IP3 RPS6KB2 CEBPE CCDC117 DGKQ ZC3H8 NFRKB ADSS1 ADAM33 IMPDH1 PIGF

Column: pone.0262739.s004.xlsx-Sheet1-Unnamed_2
Genes (711): PTMS UBXN1 TMEM64 CD163 SAMD4A NUDT16 DPYSL5 ASGR2 SCD5 XRCC3 RNF103 ACAN SMAD7 RIPK1 EPB41L4B SEC24C MAP3K20 ALDOA TNRC6B COX7C QPRT GJC2 LGALS3 MTA1 VAC14 SULF2 CDKN1B RNF11 DNMT3B INTS5 UCP3 KSR1 KIF27 RFX2 NUAK1 CD3D RIMS3 YES1 SCFD1 AASDHPPT MPEG1 CRTAP CTPS2 BATF2 DAPK2 UHRF1 SLC39A14 NEK8 QRICH1 MAPK7 MPP7 WDR48 ZNF516 AGAP1 ODF2L F7 CACNA2D2 CD1E PAOX ZEB2 CETN1 SNRPG MYO1A SFXN2 TMT1A SET GCM1 ATG16L2 COG2 SHARPIN TP53I11 RPN2 FLAD1 LYRM7 C16orf86 IRF2BP1 FOXE1 CCDC86 STK38L NHP2 P2RY2 SHMT2 RPL36AL BCAN IGSF11 LRRK1 ACP2 RPL24 IL10RA RNF8 CROT RIPK4 MAPK4 TPPP3 DHDDS DHX35 IFT25 RASA3 PEAR1 ARLN FBXO9 CLDN9 JSRP1 PUS3 RPS5 GAS6 COL20A1 OVGP1 ZNF526 COXFA4 RPS29 TRAPPC6B UBE2Q2 VWA5A RPF2 ATP2A1 LANCL2 PWWP2A DIABLO FCRLB POP5 ZNF174 ABCA7 IRX3 CR1 MRPS16 UBQLN3 YTHDF3 USP42 YY1AP1 KCNG1 FAM174C MKS1 AP2M1 RUNX3 KLHL21 SNRPF ABCD2 TIPE1 RASGRP1 PPARGC1B CDKN2AIP RPS6KA2 GTF2I PSMC6 S1PR4 ZNF431 TTLL11 POLR3GL EPHA10 RGS6 UGP2 FAU ARHGAP27 ANKRD54 ARHGEF7 FOXC2 LAMP1 ZSWIM3 PGLYRP4 PTH1R TIMM10 CCDC88A TBCD SLFN5 PGK1 PSMD8 CNMD WDR5 SURF1 MBOAT2 SLA ST6GALNAC2 MPIG6B ORAI3 RMND1 ANK1 RALGDS IRS2 RAB20 FAM131B LMBRD2 MTRFR ADAM8 FNIP2 C19orf53 IBTK HSCB SNRPB KIAA1191 DNHD1 TMEM200A SIGLEC8 MYLK QTMAN HAAO BTBD3 PTPRF NSD1 CDIN1 GOT2 ZFHX3 SPC24 CPSF2 DAPK3 LSAMP JOSD2 DKK3 YPEL5 ANO7 TNIP1 COL6A2 STRBP SSR4 MYO9A C2 UBTD2 EIF4H FCGR2B NAP1L1 PPIE ZZEF1 FLCN CLTA DDIT3 ACAA1 FOS ING5 ELP2 ZC3H7A BRD2 DRC9 TNFRSF21 TDRD9 RPL22 KIF21A ENPP2 PRPF19 ZKSCAN5 STX2 TRIM45 ABHD2 RBPJL ELOF1 CRYGA SPG7 ANKLE1 LONRF1 PLBD2 HARS2 PLTP SLC16A14 GSDMB RGL1 TADA3 JAKMIP2 VEGFA BBX IMPG2 PLXNB2 WDR4 IFFO1 ZNF26 ENC1 LRRC1 PICK1 RAX2 LSM5 SORBS3 ALDH6A1 FZD2 MTDH NHS TGIF2 CSRNP1 DACT3 TMUB1 RNLS MED14 PTTG1IP GNAS HEXD ACR ZNF623 REXO4 SLC38A5 CDC42EP3 IDH3G PHETA1 VMO1 ZNF626 ERG FRMD4A SCRN3 IFT57 TIFA ANKRD16 NMUR1 PABPC1 ST3GAL3 SGCA TSHZ3 SORD CDK2AP2 CXCR3 ZBTB39 SLC29A2 RPL36 B3GAT1 CRY2 CD9 GLA TUBA1C ST6GALNAC3 PDGFA SMC2 NCK2 C6orf62 SGK1 MERTK HMGN5 DOK4 ZNF778 HEMK1 RUFY3 OGDH FRS3 TRIM52 FTSJ1 TSSC4 VPS13A BMAL1 MPO TMX3 C1orf21 CEP192 SF3A2 RNF7 FCRL5 PTGER4 TRIM41 ADAMTSL4 ARHGAP26 KCNMB3 RAB2A PPP2R1B HHIPL1 GNB4 RNPEP SIGLEC7 STARD3 IRF7 SYNGR1 LRRC25 VHL TWIST1 ASAH1 ELAPOR1 GPR183 IL40 ZNF75A LSM7 DNAJA1 PTPRK HINT1 EPAS1 RBM25 PTCRA CNOT6L CCDC24 ZNF839 ARRDC4 COPZ2 PLAUR UNC45A MTO1 CD200 UBE2G2 STXBP3 CHUK TMUB2 HGF PLK1 MUTYH FBXO32 NRIP3 EBF2 RNF44 BRD9 PUS7L ANAPC5 SLC17A3 SRD5A1 NDUFV1 ZMAT2 LEMD3 NKTR NUP205 B3GAT3 DENND2B SAMSN1 SASH1 CC2D1A ATF7IP2 CCND1 CD276 ARL4A HIC1 TOM1 RPL31 PRPS1 DDX50 RPA3 NHLRC4 NGLY1 OGT CEACAM4 PPARA ANKRD22 MKNK2 CMTM5 TFIP11 COX8A PPA1 ZNF408 RAI2 SRP54 FXR1 DTX3 PVR ALG6 BBS4 ICAM2 CHST14 ANKDD1A SLC28A1 UGGT2 GCAT VAMP8 PLAGL1 SHFL PARP8 ANKRA2 RNF125 ZNF630 ENO3 RBAK ARFGAP2 KLF12 KCNH3 ZFP57 MAPK15 TMLHE KRT24 MYO1F C1orf115 PPM1K STARD8 GAMT LIG3 PHIP ZNHIT3 EFHB ZNHIT1 TBCA FBXO22 FOXP4 ARHGEF19 SASS6 HCN3 CIITA CBFA2T3 PTCH1 SNAPC4 NR2F2 UBXN11 PRDM6 CBX6 HAPLN3 ASPHD2 MON1B TLR3 MINPP1 CR2 CORO2A C1orf159 WRAP53 LRTOMT CRAT FOLR2 FOXD2 CDC42EP1 ARHGAP4 NFIC GTF3C1 KLC3 ARMC1 MYLIP CYP2U1 MMGT1 ZNF202 TLE5 PDE3B RBM17 AMDHD1 FSTL3 NGF UTP23 FITM1 PIGH ZFP36 S100A4 BECN1 ZNF721 CNPY2 GATA2 ARHGAP9 FBXW11 ACADS RPL12 H6PD TDRD3 ZNF597 LRMDA HLX USP33 STAB1 GIT1 ACD SLFN12 BMF NFKBID GCLM CD1C LGALS2 ACSL5 WDR75 DHRS3 TBC1D10C SLC6A13 SERPINI1 WDR55 TAF1C CD40 ZNF140 UBXN2A FOXN3 CNNM2 TSC22D3 COX7B MEGF10 PALLD TRPM6 CACNG6 C1orf216 UBXN10 CARS2 CATSPER1 EPM2AIP1 NDRG1 MRPL54 ICOS DUS3L YTHDC1 H2AC8 DLST FN3KRP MORC2 PLEKHA2 SH3RF1 PFKL SLC8A1 TOR2A EEF1D MTCH1 CTNS IQSEC1 IFITM3 HINT3 FGL1 LRRC42 ATP8A2 TMEM165 ENOSF1 MGAT2 ACIN1 CDC14A IP6K1 DDX19A CTDSP1 RTN4 ERCC8 KHDRBS3 IFT54 MRPL49 MYBPH ANKRD6 ATP10D TNRC6A CDR2L PIGS ZNF681 CRIP1 ODAD3 CCNA2 NAGPA ERMP1 XRCC6 NDST1 ZNF514 SIN3B PPP2R2D B2M FNTA WDR25 CYRIA HSH2D TLCD3A CLEC4E FXYD7 UQCRFS1 PTK6 FANCD2 LRCH3 CHMP5 MEI1 CLEC4D NPLOC4 RPS25 MPHOSPH8 SLC2A4RG TMEM214 VCP ARHGEF12 KRT9 PACSIN1 COQ10A COL9A2 CD44 CLEC10A SERTAD1 PDP2 ICOSLG SPHK1 COX7A2 TSR2 FCHO1 TMEM158 DBNDD1 RYK IL1R2 XCR1 SPARC TTC7B PTK2B CNN2 PELP1 INO80E LFNG CKAP2 TREM1 KANK3 DNASE1L1 CEBPZ MCM10 AP1B1 MYC ABHD10 RREB1 P2RY6 CCDC85C TGFB3 BBS7 ZNF10 SDSL RYR1 SIAH2 YRDC CLIC4 FHIT PRR13 MYCBP2 FZD1 LHFPL6 FAM13B LTBP4 SH3GL1 SLC38A2 FOSB SLC22A15 SIRAL1 COL6A3 ZSCAN5A ATAD1 FARP2 SLC5A6 RFC3 VCF2 TMEM51 RAB3D MS4A4A TRA2B HABP4 STK11IP ERRFI1 JRKL LOXL3 ST3GAL1 SLC29A4 MRPS35 CD151
